Paper: PMC12428239
Source: Rummagene, which extracts columns of genes from supplementary tables. Genes are given as human symbols even where the study used another organism, and not in the table's order.

Column: ijms-26-08229.nxml-Table_1-Inflammatory_Markers
Genes (29): CCL19 CXCL10 CCL7 CD163 IRF3 CCL2 CD68 CD86 IL10 IL6 THBD TLR9 TLR10 IRAK1 TRAF6 CCR5 IRF4 IL2 TLR8 CXCL11 TLR4 CCR2 FOXP3 CCR1 IL33 CXCL8 TLR2 RUNX1 CCL5
